Paper: PMC3162491
Gene lists read by software from the paper's tables and supplementary files (Rummagene). Names were converted to human gene symbols, whatever the organism studied; row order is not kept.

Column: 1477-5956-9-39-S7.XLS-Suppl_Table_4b-Unnamed_7; 1477-5956-9-39-S8.XLS-Suppl_Table_4c-Unnamed_6
Caption: as a response to the low-temperature shift, and a set of 69 proteins, including 1**7**  Additional file 7Table S4b. List of differentially expressed proteins (after having been filtering by statistical criteria mentioned in Material & Methods) under high-temperature stress only. The column names, coldLC, cold2D and heat2D, represent the conditions and techniques, whereas the fractions where the proteins were detected are listed by abbreviation S, P and T for soluble, plasma membrane and thylakoid membrane fractions, respectively  Click here for file
Genes (5): AGXT F2 OCA2 TBXT TFF2
